Paper: PMC13713836
Gene lists read by software from the paper's tables and supplementary files (Rummagene). Names were converted to human gene symbols, whatever the organism studied; row order is not kept.

Column: Table1.pdf-0-Marker
Genes (21): FAS, CD40LG, NCR3LG1, CD244, HAVCR2, CD8A, CD4, ENTPD1, PTPRC, TNFRSF9, TIGIT, SELL, CTLA4, CCR7, CD27, LAG3, IL7R, BTLA, CD28, CXCR5, CD69
